Paper: PMC7415493
Source: Rummagene, which extracts columns of genes from supplementary tables. Genes are given as human symbols even where the study used another organism, and not in the table's order.

Column: v1.xml-Table_1-Human_deafness_locus
Genes (80): SPNS2, POU4F3, SLC22A4, MARVELD2, MYH9, PCDH15, AIFM1, WBP2, KITLG, PJVK, COCH, PDE1C, OSBPL2, DCDC2, HGF, MYH14, WHRN, CLDN14, GRHL2, CABP2, GSDME, GRXCR1, PDZD7, HOMER2, COL4A6, S1PR2, OTOA, PNPT1, KCNQ4, DMXL2, GRXCR2, LOXHD1, PTPRQ, OTOG, TRIOBP, KARS1, RIPOR2, TMEM132E, SIX1, SYNE4, ESRP1, MET, TSPEAR, OTOF, TPRN, CCDC50, STRC, CLIC5, USH1C, METTL13, SLC26A5, ELMOD3, PPIP5K2, CIB2, CD164, MCM2, LRTOMT, NLRP3, NARS2, COL11A1, ADCY1, ESPN, ILDR1, EPS8L2, SLC26A4, MPZL2, TNC, CRYM, SLC17A8, RDX, P2RX2, DIABLO, GPSM2, DIAPH1, TJP2, MYO15A, LMX1A, MSRB3, EYA4, REST

Column: v1.xml-Table_1-Human_gene
Genes (115): SLC22A4, GJB6, S1PR2, OTOG, KARS1, CEACAM16, TECTA, PLS1, HGF, CLDN9, MCM2, COL11A2, LHFPL5, CDC14A, CCDC50, MET, ROR1, PJVK, DCDC2, MYO3A, DIAPH1, MARVELD2, ILDR1, WFS1, MYH9, TPRN, COL4A6, OTOGL, RIPOR2, GRXCR1, ESRRB, KITLG, SYNE4, ATP2B2, POU4F3, COL11A1, TBC1D24, OTOF, GSDME, LOXHD1, GRXCR2, PRPS1, CIB2, P2RX2, GJB2, FOXF2, LRP5, GRAP, KCNQ4, PCDH15, MSRB3, GAB1, CD164, STRC, GIPC3, TRIOBP, METTL13, EPS8, USH1C, TMTC2, TSPEAR, TJP2, PDE1C, COCH, WHRN, MYO15A, IFNLR1, EPS8L2, REST, TMEM132E, TNC, MYH14, TRRAP, PTPRQ, TMPRSS3, PPIP5K2, EYA4, SLC26A5, CRYM, SPATC1L, LMX1A, HOMER2, TMIE, SLC26A4, SIX1, NLRP3, SLC17A8, NARS2, MPZL2, PNPT1, CABP2, PDZD7, TOP2B, SPNS2, GJB3, POU3F4, GPSM2, ESRP1, ESPN, CDH23, ADCY1, GRHL2, AIFM1, OTOA, CLDN14, MYO6, ACTG1, SERPINB6, SMPX, TMC1, DMXL2, WBP2, CLIC5, OSBPL2, ELMOD3
